Paper: PMC8380214
Gene lists read by software from the paper's tables and supplementary files (Rummagene). Names were converted to human gene symbols, whatever the organism studied; row order is not kept.

Column: 43141_2021_Article_224.nxml--Gene
Caption: ligand-gated chloride channels that consist of pentameric combinations of different subunits. A total of **1**  GABAA receptor subunitsGABRA1GABRA2GABRA3GABRA4GABRA5GABRA6GABRB1GABRB2GABRB3GABRG1GABRG2GABRG3GABRDGABREGABRPGABRQGABRR1GABRR2GABRR3
Genes (19): GABRA1, GABRA2, GABRA3, GABRA4, GABRA5, GABRA6, GABRB1, GABRB2, GABRB3, GABRD, GABRE, GABRG1, GABRG2, GABRG3, GABRP, GABRQ, GABRR1, GABRR2, GABRR3
